Paper: PMC5611890
Source: Rummagene, which extracts columns of genes from supplementary tables. Genes are given as human symbols even where the study used another organism, and not in the table's order.

Column: jad-60-jad170440-s002.docx-0-Genes; jad-60-jad170440-s001.xlsx-AD-Note_The_expression_values_highlighted_in_green_refer_to_significant_expression_values_i_e_p-value_0_05; jad-60-jad170440-s001.xlsx-AD-Unnamed_7; jad-60-jad170440-s001.xlsx-T2DM-Unnamed_0; jad-60-jad170440-s001.xlsx-T2DM-Unnamed_4; and 2 more
Caption: the above-mentioned pathways and mechanisms, we analyzed gene expression datasets (Supplementary File 1 and **2**)  Supplementary File 2  Click here for additional data file
Genes (53): AKT1 BAD BDNF CASP3 CCL2 FOXO3 GCG GSK3B GYS1 GYS2 IFNG IGF1R IL1B IL6 INS INSR IRS1 IRS2 IRS4 MAP3K5 MAPK8 MAPT MCL1 MTOR NFATC1 NFATC2 NFATC3 NFATC4 NFKB1 NGF NTF3 NTRK1 NTRK2 PIK3CA PIK3CB PIK3R1 PIK3R2 PPARG PRKAA1 PRKAA2 PRKAB1 PRKAB2 PRKAG1 PRKAG2 PRKAG3 PTPN11 RHEB SLC2A4 STAT1 STAT2 STK11 TNF TSC2

Column: jad-60-jad170440-s001.xlsx-Metformin-Unnamed_0
Caption: To support the above-mentioned pathways and mechanisms, we analyzed gene expression datasets (**Supplementary File 1**)  Supplementary File 1  Click here for additional data file
Genes (33): ADAM10 AKT1 APP BACE1 CYCS DPP4 EGF GCG GLP1R HK2 INS LEP MAPT MID1 MTOR NFKB1 PPARG PPP2CA PPP2R2A PPP2R2B PRKAA1 PRKAA2 PRKAB1 PRKAB2 PRKAG1 PRKAG2 PRKAG3 PSEN1 RETN SLC2A4 SYP TCF7L2 TNF
